Paper: PMC9686406
Source: Rummagene, which extracts columns of genes from supplementary tables. Genes are given as human symbols even where the study used another organism, and not in the table's order.

Column: Table3.XLSX-TCGA-LIHC-Table_S3A_Results_of_differential_expression_analysis_of_PUS_mRNA_in_TCGA-LIHC; Table3.XLSX-LIRI-JP-Table_S3B_Results_of_differential_expression_analysis_of_PUS_mRNA_in_LIRI-JP; fgene-13-944681.pdf-4-Gene; fgene-13-944681.nxml--Copy_Number_Variation_of_PUSs_in_TCGA-LIHC
Caption: Click here for additional data file
Genes (13): TRUB1, RPUSD4, TRUB2, PUS3, PUS10, RPUSD3, RPUSD1, RPUSD2, PUS7, DKC1, PUSL1, PUS7L, PUS1

Column: fgene-13-944681.pdf-2-Unnamed_0
Genes (7): RPUSD3, PUS1, RPUSD2, RPUSD1, PUS7, DKC1, PUSL1

Column: fgene-13-944681.pdf-3-Characteristics; fgene-13-944681.nxml--Multivariate_analysis
Caption: database. First, we obtained the composition of PUSs CNVs. As can be seen in **Table 3**  Distribution of CNVs of PUSs and correlation of CNVs with PUSs expression in TCGA-LIHCGeneDKC1PUS1PUS3PUS7PUS7LPUS10PUSL1RPUSD1RPUSD2RPUSD3RPUSD4TRUB1TRUB2
Genes (6): PUS1, PUSL1, DKC1, PUS7, RPUSD3, RPUSD1

Column: Table11.XLSX-Immune_cell-Unnamed_1
Caption: Click here for additional data file
Genes (23): ADAM28, AIF1, CCL3L1, ADAMTS3, CBX6, ADRM1, CREB5, GIPR, ASB2, CYP27A1, ASGR2, IL17A, ABCD1, CD70, ACP5, AIM2, CD22, CCR2, ABAT, AKT3, B3GAT1, BTN2A2, ACADM

Column: Table11.XLSX-Immune_cell-Unnamed_2
Caption: Click here for additional data file
Genes (22): AXL, CYBB, DAB2, AHCYL1, CD14, CFP, CDA, CD72, C1QC, CD180, SMCO4, TBX21, AQP9, CSRP2, CPA3, IL17RA, AHSA1, DDX55, CDK5R1, CD101, CCL1, BIRC3

Column: Table11.XLSX-Immune_cell-Unnamed_3
Caption: Click here for additional data file
Genes (23): ALDH1A2, CHST15, CAPG, CD79B, IRAG2, C1GALT1C1, NIBAN3, CCL14, DAPK1, DDX17, CLEC5A, CMA1, PDCD1, BTN3A2, C2CD4A, C5orf15, CD109, DYRK2, ADAM8, ASGR1, BST2, CD2, BRIP1

Column: Table11.XLSX-Immune_cell-Unnamed_4
Caption: Click here for additional data file
Genes (23): AHCYL2, C2CD4B, C1orf54, ALDH3A2, CD1D, CNPY3, CCL20, BLK, CCL3L3, FCRL1, CD86, HIGD1A, DLC1, CCL23, FOXP3, CDHR1, CCT6B, CTSG, BCL6, RPL37A, CDH2, S100A12, FOSB

Column: Table11.XLSX-Immune_cell-Unnamed_5
Caption: Click here for additional data file
Genes (23): CD207, CCL26, CARD8, CA2, CD19, UPK3A, CNPY4, ALCAM, IDH3A, DNAJC12, CD37, DCAF12, ALDH9A1, FCRL3, CCL4, RRP12, ARHGAP15, CRTAM, ITGA4, CD200, APOBEC3A, NOTCH3, CXCR4

Column: Table11.XLSX-Immune_cell-Unnamed_6
Caption: Click here for additional data file
Genes (23): ACTG1, DRC2, DUSP6, AKR7A3, B3GALNT1, CASP5, FCGR2A, L1CAM, MS4A1, CSF2RA, IL3RA, CCL5, CD302, CD83, DYNLL1, CCL18, CD300LB, CPM, CREB1, CD3D, GPR183, FCRL5, ALOX15

Column: Table11.XLSX-Immune_cell-Unnamed_7
Caption: Click here for additional data file
Genes (23): CD209, FCN1, ANXA5, GPR137B, LIPA, FCRLA, CEACAM3, ATP5F1B, GNAI1, FCGR2B, AMT, CNR1, MAGED1, BBS12, CD84, MMP25, CRTC2, NR4A3, TNFRSF17, CCNB1, CD3E, CTSZ, GPRC5C

Column: Table11.XLSX-Immune_cell-Unnamed_8
Caption: Click here for additional data file
Genes (21): IL17C, CD33, NUCB2, HAL, CRTC3, ATP5MG, GRIN1, FCGR3A, ARL1, CXCL1, CCR7, BST1, HDAC9, ATP6V1B2, ST3GAL6, FTL, CD3G, LAMP3, CNR2, FGF2, LRP1

Column: Table11.XLSX-Immune_cell-Unnamed_9
Caption: Click here for additional data file
Genes (23): HLA-E, GPR18, HSPA6, LRRC42, INKA2, CYTH1, OFD1, GNG7, CFL1, ATP6V1A, CD69, ATIC, CD36, EIF1, NRP2, HLA-DQA1, DUSP2, CSF2, IL17F, DEPDC5, CD151, HDGFL2, FERMT3

Column: Table11.XLSX-Immune_cell-Unnamed_10
Caption: Click here for additional data file
Genes (23): KRT86, EIF4A1, MARCO, PDE6C, PORCN, CD8A, FFAR2, MICAL3, OGT, ATP5F1A, DAZAP2, OSBPL1A, DAXX, ITGA9, CDK5, GPSM3, BCL2L1, ESCO2, IL17RC, KLRC1, CD47, HVCN1, CEBPA

Column: Table11.XLSX-Immune_cell-Unnamed_11
Caption: Click here for additional data file
Genes (23): PSMC4, MMP12, MLST8, FUT4, DGKH, IL10RB, CETN3, CTBS, ADA2, PDIA4, CAPZA1, MAK, C1QB, FPR1, SPIB, RNASE3, RUBCN, ETS1, PDE4B, CD48, PKD2L2, IL17RE, IL18BP

Column: Table11.XLSX-Immune_cell-Unnamed_12
Caption: Click here for additional data file
Genes (22): DLL4, CSE1L, SERTAD2, HLA-DOB, GPR65, IL23A, SNURF, NCF1, IL4R, CXCR1, EXO1, FPR2, KLRF1, CD52, PHLDA1, S100A4, UPP1, ELMOD3, CLEC10A, MNDA, LILRA5, ICAM2

Column: Table11.XLSX-Immune_cell-Unnamed_13
Caption: Click here for additional data file
Genes (21): SIGLEC8, FRAT2, LGALS1, SPCS3, SIRPA, PLA2G4A, IL21R, ITGAL, RDX, DPYD, CLEC4A, GEMIN6, EXOC6, ENTPD5, CD53, HIVEP2, ILDR1, MRC1, IL32, IL5RA, STEAP4

Column: Table11.XLSX-Immune_cell-Unnamed_14
Caption: Click here for additional data file
Genes (23): CD59, CSF1R, MS4A6A, RAB27B, MGAM, PNOC, GNLY, MAPK7, GPR27, MARCKSL1, P2RY10, IARS1, METTL21A, ERBB3, LONRF3, SLC6A4, ITGAM, P2RY14, CCNA1, RRAGD, TMED2, KIR2DS1, LAMP2

Column: Table11.XLSX-Immune_cell-Unnamed_15
Caption: Click here for additional data file
Genes (23): RBMS3, KLHL7, ITK, LILRB5, TACSTD2, PELO, SH2D6, ENG, MBP, C5AR2, CD6, TOGARAM2, CEACAM8, PTGS2, GPT2, CTSS, F11R, SP100, FCRL2, DACH1, PARVG, BTNL8, KIR2DS2

Column: Table11.XLSX-Immune_cell-Unnamed_16
Caption: Click here for additional data file
Genes (22): MMP15, PLEK, GZMA, EGR3, TXNIP, FCAR, KIR2DS5, TNIP2, KIF11, RNF125, CLIC2, CXCR2, DAPK2, SYNM, INPP5F, RNASE2, CD68, NOS2, BACH2, PSAP, KRT80, KLRG1

Column: Table11.XLSX-Immune_cell-Unnamed_17
Caption: Click here for additional data file
Genes (22): DPP4, PRSS23, LAMC1, CR2, ABCA1, CYRIA, PNPLA6, ADGRE3, GZMH, PTGER2, TMPRSS3, TNFRSF10C, MS4A2, STAP1, PILRA, COX7A2L, CD7, RAB38, SRA1, IGF1, HSPA4, KNTC1

Column: Table11.XLSX-Immune_cell-Unnamed_18
Caption: Click here for additional data file
Genes (19): TCL1A, GZMK, TNFRSF6B, CREB3L4, PLAU, GATA3, NUF2, HSPB6, CD96, LRRC32, ITGA2B, PTGES2, LCORL, FASLG, ABCB1, TAGAP, PTGIR, BASP1, TMBIM6

Column: Table11.XLSX-Immune_cell-Unnamed_19
Caption: Click here for additional data file
Genes (19): IL2RB, ST8SIA4, AKNA, CSF3R, IGSF6, CFHR3, S100A8, MC5R, BIRC5, PQBP1, TREM1, ZCCHC2, PRC1, GABARAP, CSF1, ISM2, FCGR1A, ADAMTS12, LMNB1

Column: Table11.XLSX-Immune_cell-Unnamed_20
Caption: Click here for additional data file
Genes (17): CHRM3, TREML1, MICA, CSNK2A2, SLC18A2, GPX1, CDC25C, ARHGAP25, S100A9, PSAT1, ITIH2, TEX264, STAB1, FN1, ANK1, HK3, LCK

Column: Table11.XLSX-Immune_cell-Unnamed_21
Caption: Click here for additional data file
Genes (16): CDC7, ANKRD22, IKZF1, RGS1, AMPD2, CLEC7A, MPZL1, MPL, CCL21, RHOA, KDM4C, NCAM1, VNN1, CSTA, KRT23, FSTL1

Column: Table11.XLSX-Immune_cell-Unnamed_22
Caption: Click here for additional data file
Genes (15): COL23A1, KIR2DS4, SLC25A37, NCR2, CENPF, B3GALT2, CD27, CSTB, PROK2, NKG7, CLTB, FABP1, FUCA1, RTKN2, FES

Column: Table11.XLSX-Immune_cell-Unnamed_23
Caption: Click here for additional data file
Genes (15): GBP3, SAMSN1, NPL, COL4A4, CXCR6, CD38, TNFSF14, KIRREL3, RALB, CAMTA1, FABP5, NRP1, CTPS1, PIK3IP1, C1orf162

Column: Table11.XLSX-Immune_cell-Unnamed_24
Caption: Click here for additional data file
Genes (14): RETNLB, CTSD, FADD, CCR9, PDCD1LG2, GLS2, TREML4, SELL, FZD2, CLEC17A, DHFR, COL5A3, SDCBP, PTRH2

Column: Table11.XLSX-Immune_cell-Unnamed_25
Caption: Click here for additional data file
Genes (14): GASK1B, TRAT1, DAB1, RNF141, PDCD6, VNN2, MFAP3L, CLEC9A, TIMM13, FST, NFATC2IP, EVI5, GRB2, CD40

Column: Table11.XLSX-Immune_cell-Unnamed_26
Caption: Click here for additional data file
Genes (12): PTGDR2, MINPP1, GATA2, HNMT, SEC14L1, ZAP70, GSTA4, MICB, LST1, PRDX1, DLEU7, XPO6

Column: Table11.XLSX-Immune_cell-Unnamed_27
Caption: Click here for additional data file
Genes (11): BCL2, CLEC4C, RPS24, SLC15A3, RAE1, GMPR, IFT80, HELLS, KIR2DL1, MSRB1, DOC2B

Column: Table11.XLSX-Immune_cell-Unnamed_28
Caption: Click here for additional data file
Genes (10): TNFAIP2, HDC, RAET1E, CD4, EMP1, IL26, KIR2DL3, RPS7, EMP3, CDC5L

Column: Table11.XLSX-Immune_cell-Unnamed_29
Caption: Click here for additional data file
Genes (10): CD300LF, F12, FGF18, LAIR2, RPS9, UBD, SIGLEC7, KIR3DL1, NME8, HEY1

Column: Table11.XLSX-Immune_cell-Unnamed_30
Caption: Click here for additional data file
Genes (9): FURIN, FRMD4A, KIR3DL2, DBNL, SIGLEC9, ACTR3, ABTB1, FUT5, HOXA1

Column: Table11.XLSX-Immune_cell-Unnamed_31
Caption: Click here for additional data file
Genes (9): HS2ST1, CCL13, TYRO3, GAB3, NCR1, FZR1, RAB1A, KLHL21, CRYBB1

Column: Table11.XLSX-Immune_cell-Unnamed_32
Caption: Click here for additional data file
Genes (7): GATM, SLA, HRH1, PHRF1, CHST12, HS3ST1, FOSL1

Column: Table11.XLSX-Immune_cell-Unnamed_33
Caption: Click here for additional data file
Genes (7): GFPT2, HLA-DQA2, TSLP, WNT5B, IGFBP5, CLIC3, BCL11B

Column: Table11.XLSX-Immune_cell-Unnamed_34
Caption: Click here for additional data file
Genes (6): CDH3, SLC7A7, GPR25, SIGLEC5, KANK2, IVNS1ABP

Column: Table11.XLSX-Immune_cell-Unnamed_35
Caption: Click here for additional data file
Genes (6): MYL6B, SPP1, LDB3, GREM2, SLAMF9, KIR2DL2

Column: Table11.XLSX-Immune_pathway-Unnamed_1
Caption: Click here for additional data file
Genes (13): VSIR, DDX4, HLA-E, PRF1, CCL5, CD40, CD2, CCL16, GPR146, B2M, BTLA, IDO1, CXCL10

Column: Table11.XLSX-Immune_pathway-Unnamed_2
Caption: Click here for additional data file
Genes (12): CD19, CD58, GZMA, CD226, VSIR, SELP, HLA-A, LAG3, IFIT1, TPO, CD274, PLAT

Column: Table11.XLSX-Immune_pathway-Unnamed_3
Caption: Click here for additional data file
Genes (12): LGALS9, CD70, CD160, TAP1, CD27, TGFBR2, IFIT2, CD8B, CCND1, AHR, HLA-C, CTLA4

Column: Table11.XLSX-Immune_pathway-Unnamed_4
Caption: Click here for additional data file
Genes (9): TNFRSF9, CD244, CXCL2, IFIT3, CD28, CXCL10, ICOSLG, PDCD1LG2, LGMN

Column: Table11.XLSX-Immune_pathway-Unnamed_5
Caption: Click here for additional data file
Genes (10): NECTIN3, CD274, CCL14, HLA-DQB1, ICOS, PLAUR, CD40LG, IRF7, SLAMF1, CXCL13

Column: Table11.XLSX-Immune_pathway-Unnamed_6
Caption: Click here for additional data file
Genes (9): TGFBR3, ICOS, TNFSF14, CD80, CTLA4, CXCL9, ISG20, AIM2, HLA-DQB2

Column: Table11.XLSX-Immune_pathway-Unnamed_7
Caption: Click here for additional data file
Genes (9): GNLY, PDCD1LG2, SLAMF1, MX1, HAVCR2, TNFSF15, IL11RA, HLA-DQA2, MMP7

Column: Table11.XLSX-Immune_pathway-Unnamed_8
Caption: Click here for additional data file
Genes (9): TNFRSF18, HLA-DQA1, TNFSF18, GZMB, LAG3, TIGIT, ICAM1, MX2, CCL11

Column: Table11.XLSX-Immune_pathway-Unnamed_9
Caption: Click here for additional data file
Genes (9): IL4I1, HLA-A, IFNG, TNFRSF25, CD70, RSAD2, LAIR1, MX2, TNFSF4

Column: Table11.XLSX-Immune_pathway-Unnamed_10
Caption: Click here for additional data file
Genes (9): TNFSF8, TNFSF9, TIGIT, HLA-DMA, IL12A, TNFRSF4, TNFSF10, CXCL9, IL33

Column: Table11.XLSX-Immune_pathway-Unnamed_11
Caption: Click here for additional data file
Genes (7): TNFSF9, ICOSLG, ANXA1, HLA-DOB, IL12B, TNFRSF8, CXCL12

Column: Table11.XLSX-Immune_pathway-Unnamed_12
Caption: Click here for additional data file
Genes (6): IRF1, HLA-DRB1, TNFRSF9, CXCL10, TLR2, KIR3DL1

Column: Table11.XLSX-Immune_pathway-Unnamed_13
Caption: Click here for additional data file
Genes (6): PRF1, HFE, PLA2G2D, BMPER, TNFSF14, CD86

Column: Table11.XLSX-Immune_pathway-Unnamed_14
Caption: Click here for additional data file
Genes (5): STAT1, BMP8A, ITGA2, PDCD1, HLA-B

Column: Table11.XLSX-Immune_pathway-Unnamed_15
Caption: Click here for additional data file
Genes (5): MX1, CXCL11, HLA-DRB5, TBX21, LAIR1
